Paper: PMC10673896
Gene lists read by software from the paper's tables and supplementary files (Rummagene). Names were converted to human gene symbols, whatever the organism studied; row order is not kept.

Column: 41598_2023_47723_MOESM2_ESM.xlsx-S1-Household
Caption: evaluated for body mass index (BMI), cancer history, and medication intake (Fig. 1, Table **S1**)  Supplementary Tables
Genes (5): CHD7, PROK2, PROKR2, FGF8, FGFR1
